Paper: PMC6980627
Source: Rummagene, which extracts columns of genes from supplementary tables. Genes are given as human symbols even where the study used another organism, and not in the table's order.

Column: oncotarget-11-216-s006.xlsx-Supplementary_Table_5-Supplementary_Table_5_Association_between_gene_expression_and_prexasertib_sensitivity_in_sarcoma_neuroblastoma_PDX_cohort
Caption: genes corresponding to sensitivity and IFN-alpha and -gamma-related genes as resistance signals (Figure 5A–5C, **Supplementary Tables 5**)
Genes (358): ABAT ADNP2 AFG2A AHSA1 ANP32A AQR AREL1 ARHGEF7 ARID3B ARIH1 ARL5B ARMC8 ATAD2B ATAD5 AUTS2 BAZ1B BCLAF1 BRCA1 BRWD1 C21orf91 C4orf46 CADM2 CCNA2 CCNI CCNJ CCSER1 CDC14A CDC25A CENPO CEP128 CEP152 CEP68 CHAMP1 CIP2A CKAP5 CMTM4 CNOT1 CNOT4 CPSF7 CRKL CSE1L CSNK1G3 CSRNP2 CTCF CTDSPL2 CXXC4 DBF4 DBF4B DCP1A DCP2 DCTN4 DDB1 DDIAS DDX20 DDX46 DHX15 DHX9 DIDO1 DIP2A DIS3 DNA2 DNAJA1 DNAJC5 DOT1L DROSHA DYRK1A DZIP3 E2F3 EAF1 EIF2S1 EIF3A EIF4EBP2 EIF5 ELAVL2 ERCC6L EXO1 EXOC3L1 EXOC5 FAM135A FANCD2 FBXO21 FBXO45 FBXW7 FEM1A FOXN2 FOXO6 FRYL FTO FUBP1 FUS G3BP2 GART GATAD2A GEN1 GID8 GJC1 GMEB2 GOPC GRSF1 GTPBP1 GUF1 HELB HMGXB4 HNRNPA0 HNRNPC HNRNPD HNRNPH3 HNRNPR HNRNPU HSP90AA1 ILF3 INCENP IPO11 IPO7 JADE1 JPT1 KBTBD6 KCNC1 KDM1A KHDRBS1 KIF18B KIF20B KLHDC10 KLHL11 KLHL23 KLHL8 LARP4 LARP4B LARS1 LATS1 LCOR LIG3 LMBR1 LMNB1 LRRC40 LSM14B LTN1 LZTS1 MACIR MAD2L1 MAP3K5 MAP3K7 MAPK1IP1L MAPK6 MAT2A MATR3 MBTD1 MCM10 MCM4 MED28 METTL14 MFAP1 MGA MIER3 MKRN2 MLLT10 MSH2 MSH6 MSI2 MSL2 MTHFD2L MTMR7 MYB MYCBP2 MYT1L MZT1 N4BP2 NAA15 NAA16 NDC1 NEK1 NEMP1 NEURL1 NFATC3 NKRF NOAZFP NOLC1 NOM1 NOP9 NUP155 NUP160 NUP205 NUP43 NUP58 NUP98 OBI1 ORC6 OTUD4 OXSR1 PAFAH1B2 PAK2 PAPOLA PAPOLG PAQR3 PARG PARP1 PAXIP1 PBRM1 PDS5A PGBD5 PHIP PKIA PKNOX1 PLEKHA8 POLQ POLR1B POM121 POM121C PPARGC1A PPID PPP1R12B PPP2CA PPP3CA PPP3R1 PPP4R3A PROSER1 PRPF38A PRPF38B PRR14L PUM2 PUS7L RAB10 RACGAP1 RAP2A RAPGEF6 RBFOX1 RBM14 RBM14-RBM4 RBM26 RBM38 RC3H1 RFWD3 RMND5A RNF111 RNGTT RPGRIP1L RRP1B RTTN RUFY3 SASS6 SBF1 SCAF4 SDAD1 SEZ6 SFMBT2 SGO1 SHD SHPRH SIX3 SLC18A1 SLC25A36 SLC30A6 SLC30A9 SLC39A10 SLITRK5 SLX4IP SMARCA4 SMARCA5 SMARCAD1 SMC3 SMC4 SP4 SRSF1 SRSF10 SRSF6 SS18L1 SSH2 SSRP1 STARD7 STIP1 SUFU TAF4 TAF5 TAGLN3 TBC1D14 TBP TCERG1 TCF12 TDG TFAM TMEM169 TMEM63C TMPO TNPO1 TOP1 TOP2B TRA2B TSLIG3B TUBGCP4 TULP4 U2SURP UBA6 UBE2D3 UBE3A UBN2 UBR1 UNC80 USP1 USP38 UTP3 VAPB VHL WBP11 WDCP WDFY3 WDHD1 WDR3 WDR82 XPO1 XPO4 XRN1 YLPM1 YME1L1 YTHDF1 ZBED4 ZBTB18 ZC3H18 ZC3H4 ZFP1 ZFP28 ZFR ZFYVE16 ZMYM4 ZNF107 ZNF134 ZNF146 ZNF292 ZNF317 ZNF347 ZNF354C ZNF382 ZNF398 ZNF420 ZNF470 ZNF473 ZNF485 ZNF512 ZNF543 ZNF551 ZNF562 ZNF569 ZNF570 ZNF583 ZNF586 ZNF614 ZNF615 ZNF623 ZNF667 ZNF704 ZNF724 ZNF738 ZNF749 ZNF770 ZNF778 ZNF8 ZNF827 ZNF829 ZSCAN29

Column: oncotarget-11-216-s007.xlsx-Supplementary_Table_6-Supplementary_Table_6_Association_between_gene_expression_and_prexasertib_resistance_in_sarcoma_neuroblastoma_PDX_cohort
Caption: sensitivity and IFN-alpha and -gamma-related genes as resistance signals (Figure 5A–5C, Supplementary Tables 5, **6**)
Genes (85): ACAP1 ACOT4 AKNA ANG ANKRD53 ANXA4 AP1G2 BACE2 CASP4 CBLN3 CBX7 CCDC170 CCS CD14 CHURC1 CLIC6 CPQ CYP2E1 CYSTM1 DHRS3 DMKN DSP EN1 EPSTI1 F8 FAS FBXO6 FMO4 FOXE1 FOXQ1 FUCA1 GAB3 GOLGA5 HEXB HLA-B HLA-C HLA-DPA1 HLA-E HLA-F HMGCL HNMT HPS1 HSD17B3 IL22RA1 KCNE1 KCTD11 KDELR3 LIAT1 LMX1A MED11 MR1 MX1 MX2 NDUFB4 NMI NUPR1 OAS1 PIGZ PLPP5 PNPLA4 PRG2 PSMB8 PYCARD RAB13 RFPL2 RNASE1 RNASE4 RNF43 SAT1 SAT2 SIL1 SLC35D2 SLC37A1 SRA1 STOM SWI5 SYF2 TACR2 TIMP1 TMEM154 TMEM45A TNFRSF14 TNFSF9 XKR8 ZMYND12
